Paper: PMC12172627
Source: Rummagene, which extracts columns of genes from supplementary tables. Genes are given as human symbols even where the study used another organism, and not in the table's order.

Column: NIHMS2085635-supplement-5.xlsx-E2F1_GENIE_Results-Unnamed_1
Genes (700): IRAG1 TFF3 CRELD2 SI BHLHE23 NUDT1 SMUG1 CARD10 NDUFB3 NDST3 ARL4D DDI2 ANKZF1 MFSD2B GDF6 FEZ1 MIEF2 TRPC6 ESS2 ABCF3 PABPC5 EXOSC1 RING1 THBS2 RNF181 PARK7 GREP1 MRNIP ZNF705G CNNM2 VSTM1 PSMC1 SLC51A PKIG OR2L13 CFHR4 GHRH SCN4B FSTL4 GRIN1 LCE2B H2BC9 ACVR1C KLHL22 DEFB116 NUDT10 SEMA4F OR9A4 SLC43A1 DNAH8 SLC37A2 PMEPA1 OR6A2 MXD3 TUBA3D STARD3 IL11 SNAPC2 OR8D1 ENPP7 ZNF396 PSME2 VWA7 RBM24 SH3GL1 S100A2 ZNF722 GPR4 KLRC4 H2AC13 TYRO3 UBE2F KCNJ14 MRPL54 ZNF746 CHRNG NSG2 OTOR FRMD1 KBTBD3 OR7C1 KCNMB1 PFKFB1 SYCP1 SERPINB4 OLFM3 TAF1L FOXL2NB TMEM269 SLC6A2 DGKE MRPL17 SPAG7 SLC5A9 GOLGA6A MYT1L TLCD4-RWDD3 KRTAP21-1 CXCL14 TMEM150A LRAT GAST TCP11 ACKR2 COL11A1 IFNL1 CD300A DENND1A H2AC21 TRIB2 MRPS34 SLC10A2 TMEM51 BLNK SLC15A1 NKX2-6 CRIP2 PFKFB3 MEX3D GNG11 IFFO2 DMP1 TRIML1 GH1 FGA ZFP2 MOB3A SLC25A41 ZFP62 RSPH9 ALDH1L1 ADAM33 IGF1 MYPOP PAXX TRNAU1AP ADGRG5 VCX3B KCNIP2 PRDM6 PXMP4 VSX2 H2BC13 AIF1L TM4SF20 RPS28 MAP3K10 MOSPD3 EN2 TUBB8 CNPY2 CCNQ CYP2D7 ELMOD1 ESRRB PSG2 RPP25 GZMB NKX6-1 EVA1B B4GALNT2 XAGE2 THBS4 BIRC7 ASB16 MMP8 MYCN BARX1 ZSCAN22 TSR2 TMEM187 SPDYC RELB HOXB3 OR13C3 IER5 SUN2 SPRED3 ABCA4 SIX1 PIK3CG ASZ1 SLC18A3 NUMBL TRIM15 FOXC2 CUEDC2 CALCB CYP11A1 GRAMD1A PRSS53 KRTAP19-6 USP17L2 ITPKB ZSCAN4 MPC1L COMMD3 ABCA8 PROCR TRPC7 TEDC1 NAPA GPR3 SCN7A RAB3A BPHL P2RY10 DTX2 PMF1 LGSN ZNG1F PGA5 PRMT2 ELK1 MORN3 UGT2A1 ARL2 SLC26A7 HLX LCP2 LRRC19 TEF TEX15 HPDL GCG IFIT3 FBXO4 CHKB PLAUR SGK3 PACS2 AFMID GRXCR2 COX4I2 OR2D2 PPM1M RIMBP2 GPA33 NT5DC2 LYVE1 SUSD1 LYPD1 JPH4 FBXO17 ICA1 CYP1A1 DBP DHDDS ZG16 OSR1 CHRNA6 RALGDS CCDC62 PTGDR RIPPLY2 SIRAL2 PDZRN4 CDCA5 NFE2 RRAS VWA3A FSTL5 KAZALD1 CRY2 PPP1R9B AS3MT GPR21 RELL2 PDPN CCDC86 ARHGAP45 GNL1 COX7B JMJD6 HSD11B1L PCED1B MRPS7 PIR DRC5 BTLA DDX25 THRSP PCIF1 HMCN2 TOP1MT CFAP74 TPRA1 OVOL1 PRR23B PRAMEF33 SLC30A8 LRTOMT SURF1 GUCA2A PRR14 REC8 JAZF1 HAO1 ZSCAN5B CYP2C19 AK7 TOR3A ROBO4 SLN COL5A1 ARL3 CRB1 TMEM151B OXLD1 MCRIP1 PLG MYBPC2 KCNJ13 EVI2B FAM177B ADH1C TIMP4 PDE11A LAMB3 CXCR3 KIF5C EPS8L3 ALKBH4 PPIB MYOM1 FBXW4 CHRNE SIT1 KRT1 MFAP4 KRT20 DPH1 MOAP1 IER2 PYM1 AKR1A1 SH3RF2 TCN1 PLVAP GRM2 CAPN6 MRPL27 SLC10A5 PABIR3 SLC35E4 VSNL1 CHODL SEC11C PFDN6 MON1A AIM2 TLE6 GKN2 CAPN1 BEX3 KIF5A TAFA3 MMP14 THAP7 CPE CDC34 PELI3 LCP1 GADD45GIP1 UBALD2 CHRNA1 SPATA18 CALB2 SEMG1 EVX1 GK3 CDC14C ZNF764 PREX2 GRM7 CC2D1A RIPK4 RLN3 PDXP BTNL3 ZNF439 GYPB CCDC177 MRPS5 NPAS4 IL33 LRRC8E PRIMA1 CENPW SAMSN1 HBE1 RNF121 UCP3 HOMER3 CYP17A1 GPKOW FAM3B TMED3 HYAL1 DHRS1 RBM44 FUNDC1 CPXCR1 NECTIN4 KLRC2 RCL1 HLA-C FMO1 HMOX1 PGF CYP2W1 AREG LYL1 NDUFC1 KRTAP4-6 FAM131C IER3 STAP2 WFS1 MAGEF1 ABCB9 ALKBH2 CCDC12 HLA-DQA1 PLD2 ZNF157 MOV10L1 NOVA1 RAB9A SEMA4C SLC7A9 RCSD1 NKX2-1 HOXC5 NTRK1 MSS51 S100A7A ALAS2 PUS10 SLC12A1 MPV17L2 USH1C SPSB2 DRAP1 DTX1 RBKS CES1 CHI3L2 BCL2L10 COL19A1 PCDHGA9 NOC4L TBC1D25 ST6GALNAC2 ALOXE3 TRPC4 NDP MAP6D1 COX17 CFAP46 CLDN5 TK1 DSCAM TRIR SYNPR CEP83 CST4 GDF11 TMEM242 MT1X PROP1 CCDC107 ZFTRAF1 PGLS JPH3 ZNF404 RET DUS2 TFAP2A ICAM3 ZNF79 ZNF789 FLYWCH1 CCDC88B SLC35F1 TNNT2 PLD5 MMP24OS NME2 TBC1D19 FYB2 CA3 BCL11B LHFPL3 APOL2 HSD17B3 FAM47E TP53I11 LRWD1 PYDC1 TNFSF14 NXNL2 KRTAP2-2 RHO OSTF1 SLC2A10 CARHSP1 GPR119 OR2AJ1 PSMG3 ZC3H6 KLHL30 TFPT NOL12 DALRD3 GOLGA6B CAPN5 DNLZ MIEN1 LIPF LRRC56 NPC2 GUCA1A HOXA4 NCBP2AS2 TMEM52B FKBP2 HSF5 PLIN5 KCNH8 MORC2 SPANXD ZNF703 SMIM29 BRF1 HAUS8 LDLRAP1 UNC93A SPANXB1 PLAAT3 ZC3HC1 ITGA2B MYL7 BBOX1 NCALD CGREF1 SPSB4 TCTA CEACAM5 RUNX1T1 PHLDB1 ANO8 BRI3 CTNNA3 WNT10B HINT2 PARP15 CX3CR1 MEGF11 EEF1AKMT4 LAMTOR2 GRIK5 AXIN1 ARC LMO1 KLHDC3 DPF1 FAM43A CD59 ADAM19 HID1 KL DNASE1L3 RAB34 COL21A1 GNAZ HOOK2 NHLRC4 RAPGEF4 PRLH SMAD7 ZACN BEX1 LENG1 PIK3IP1 GP5 LYPD3 AQP9 FAM135B ELSPBP1 AP1M2 ZIM3 ZYG11A H2AC6 CTHRC1 RAX2 ERBB4 PMM1 RPP21 LRP3 SULT2B1 TAGLN3 ZSCAN23 APLN DNPEP MVK DNAJC17 KNCN PSG5 MAD2L1BP LCN12 RBPMS KANK4 S1PR4 APBA3 ITGAE PPCDC FADS6 DLG3 ENTPD2 PLA2G4B MSX1 SSX5 GPRIN1 PNPLA4 H1-0 CHST14 DLX5 GPANK1 TMEM177 XYLT1 MFAP2 DIRAS3 KLC2 CYP3A4 APLP1 CENPA AKNA MAD1L1 ASPG ARHGEF9 GTF3C5 SLC35C1 SERPINE1 RPUSD2 SAC3D1 SCG5 CEACAM16 INPP1 TRIM47 KLK8 GALNT14 FGF21 OR1C1 SHANK2 ADPRS ATXN7L2 H2AC25 PTRH1 HEXIM2 ERG CREB3 ARL4C KLK10 EIF4EBP1 CCT8L2 NAALADL1 ZDHHC18 DLX1 CXXC1 KLHDC8B DTX4 LYPD5 MRGPRD CRELD1 H1-5 PEX7 HEATR9 HS3ST5 DDIT4 SPHK1 TMEM115 CFAP53 FZD2 ASB13 DCHS1 ATG4B HAAO MSRA SLC5A10 BTG4 HOXB4 RERG NOXO1 KCND2 PTK6 ADORA1 BTN1A1 HAS1 ZNF763

Column: NIHMS2085635-supplement-5.xlsx-E2F1_DE_Targets-Unnamed_2
Genes (38): H2AC6 PHLDB1 CXXC1 PAXX IL11 SH3GL1 SURF1 BRI3 PFKFB3 MXD3 ZNF703 RPP25 GADD45GIP1 H2AC25 RPS28 IER5 IER2 GPANK1 PGLS BRF1 KLC2 SPHK1 NT5DC2 SUN2 PCED1B DPH1 TRIR PARK7 MRPS34 H1-5 CHST14 DRAP1 MAD1L1 H2AC21 TRIM47 EIF4EBP1 UBALD2 ARL2

Column: NIHMS2085635-supplement-5.xlsx-Triads_Melanoma_GeneDependency-List_of_SLNCR-TF_triads_identified_as_melanoma_gene_dependencies_using_DepMap
Genes (32): HSPA1B FBL TMEM14A TRIP10 DDAH2 WDR54 MPDU1 NRBP1 WBP1 WDR83OS LSM2 SPARC PSMB6 CNPY3 UPF1 PDIA6 UBE2I NID1 IDH3B FOXP4 FKBP7 DHRS11 PPP2R5D TMEM214 NRP1 SMIM3 TMEM63B PLD3 EPB41L1 EXT1 SLC39A1 PELP1
